Gene lists read by software from the paper's tables and supplementary files (Rummagene). Names were converted to human gene symbols, whatever the organism studied; row order is not kept.

Genes (67): FGB C1QC CFP CXCL13 C8G IL36RN FCN1 PGC CFB SPINK5 C1QA IGLL5 SUSD4 SLPI PLA2G1B MASP1 SELPLG PLA2G10 KRT1 VSIG4 GCNT3 MIF FGA CALCA BPIFA1 ZP3 SERPING1 GAB1 C8A MUC5B IL13 C8B ENTPD2 HPX IL33 PTGIS ALDOB HLA-E C6 RNASE7 CAMP IL31RA CFD COLEC10 DEFB1 HSPD1 CFHR1 LBP SLC7A2 SPACA3 SNCA PROS1 IL33R FCN3 CHI3L1 C7 C4BPB CCL2 IL6 VTN LTF A2M PID1 C5AR1 VIP IGLL1 C1QB
Column: CAM4-10-806-s003.docx-0-Gene
Caption: DEGs between TP53MUT and TP53WT early‐stage LUAD were determined through the overlapping analysis (Table **S3**)  Table S3  Click here for additional data file

Paper: PMC7897963
